Source: Rummagene, which extracts columns of genes from supplementary tables. Genes are given as human symbols even where the study used another organism, and not in the table's order.

Genes (9): BDNF, CXCL12, FGF2, GDNF, HGF, IL10, IL6, KITLG, VEGFA
Column: pone.0074478.s008.docx-0-Effect
Caption: not express certain cytokines, e.g., brain-derived neurotrophic factor (BDNF) and hepatocyte growth factor (HGF) (**Table S4**)  Comparison of cytokine and chemokine profile from mouse UC-MSCs and human-derived MSCs.(DOCX)  Click here for additional data file

Genes (15): ALCAM, ANPEP, CD19, CD2, CD34, CD44, CD5, FUT4, ITGA5, ITGB1, KIT, NT5E, PTPRC, THY1, VCAM1
Column: pone.0074478.s006.docx-0-Unnamed_0
Caption: UC-MSCs and various murine MSCs from different origins, including bone marrow, synovium, and epiphysis (**Table S2**)  Comparison of surface markers in mouse and human-derived MSCs.(DOCX)  Click here for additional data file

Paper: PMC3753309
